Paper: PMC9669287
Source: Rummagene, which extracts columns of genes from supplementary tables. Genes are given as human symbols even where the study used another organism, and not in the table's order.

Column: v1.xml-Table_4-Gene_symbol
Genes (17): CCL25, SLC2A2, CP, C4BPB, GALNT15, CLDN2, SERPINB5, IL1RN, NUTM2D, CXCL5, BEX5, SPINK4, REG4, FABP6, OTOP2, MYEOV, CAPN6
